Paper: PMC7106706
Source: Rummagene, which extracts columns of genes from supplementary tables. Genes are given as human symbols even where the study used another organism, and not in the table's order.

Column: 12881_2020_Article_994.nxml--Gene
Caption: PPI networks, and the results were imported into Cytoscape and visualized. Interestingly, six genes (PTGS**2**)  Significance levels of the six core genesPTGS2IL1BSTAT3MMP9SOCS3CXCL1
Genes (6): CXCL1, STAT3, SOCS3, MMP9, PTGS2, IL1B
